Source: Rummagene, which extracts columns of genes from supplementary tables. Genes are given as human symbols even where the study used another organism, and not in the table's order.

Genes (5): CYP2D6 DRD2 HTR2A HTR2C MAOB
Column: 41537_2024_Article_523.nxml-Table_3-Gene

Paper: PMC11544107
